Paper: PMC12071303
Gene lists read by software from the paper's tables and supplementary files (Rummagene). Names were converted to human gene symbols, whatever the organism studied; row order is not kept.

Column: cells-14-00662.nxml-Table_1-Target
Genes (5): RHEB, STRADA, PTEN, TSC2, TSC1
